Source: Rummagene, which extracts columns of genes from supplementary tables. Genes are given as human symbols even where the study used another organism, and not in the table's order.

Genes (26): AP5Z1, ZW10, CHRNA4, EPHX2, PROX2, IL6, KLF6, MC2R, FURIN, TOX, BMP4, PRKN, SMAD7, LPA, B3GLCT, TMTC2, ELOVL6, USP42, FOXO3, CHRNA3, EBF1, SEMA6D, TOP2B, BEND3, CHRNA5, BMP5
Column: v1.xml-Table_1-Gene_s

Genes (44): FPGT, EGLN2, TLR4, TOX, KLF6, TMTC2, LYST, FOXO3, RBMXL1, LPA, PROX2, CAPN9, MICA, HLA-DRB1, EBF1, SMAD7, EPHX2, USP42, FURIN, TOP2B, MARK4, MICB, BMP4, B3GLCT, AP5Z1, PLG, CHRNA4, EXOC3L2, MAP3K4, NBPF6, ZW10, TNNI3K, IL6, MDN1, CYP2A6, SEMA6D, ATXN2, HLA-DQA1, MC2R, BEND3, ELOVL6, BMP5, PRKN, SH2B3
Column: v1.xml-Table_2-Gene_symbol

Paper: PMC7295568
